Paper: PMC4808032
Gene lists read by software from the paper's tables and supplementary files (Rummagene). Names were converted to human gene symbols, whatever the organism studied; row order is not kept.

Column: oncotarget-07-0771.nxml--Gene_names
Caption: of the corresponding gene in control cells. The primers used were listed in Table **1**  Primers used in Q-PCR for measuring gene expression relative to GAPDHIL6IL8MCP-1Oct4NanogALDH1c-MycSox2EZH2SMYD3MLL1SETDB1GAPDH
Genes (10): IL6, GAPDH, EZH2, KMT2A, ALDH1A1, SETDB1, CCL2, SMYD3, CXCL8, MYC
